Paper: PMC7852214
Source: Rummagene, which extracts columns of genes from supplementary tables. Genes are given as human symbols even where the study used another organism, and not in the table's order.

Column: main.nxml--Abbrev
Caption: robust quantitative comparison (Fig. 1B/D, heatmaps of differentially expressed proteins, t-test p < 0.05; **Table 1**)  ECM proteins with differential abundance between normal skin (N), normal scar (S), and/or keloid (K)A1AG2AMPNANXA2APOEASPNPGBMCOMPCATKCATSCATZCD44MUC18COL1A1COL3A1COL4A1COL7A1COL11A1COL14A1COL16A1COL18A1COL21A1COL4A2PGS2DERMSODEFBN1FMODFINCFBLN2LEG3LEG7ILF3LAMA3LAMA5LAMB2LAMC1LUMLYSCMXRA5MFAP5DEF1NID1OMDPOSTNPRDX1PRDX6PCOC1AMBPS10AAS10A6S10A8S10A9SAMPTARSHTENATSP1TSP2TRYB1TINALVTNCPEPD
Genes (42): ABI3BP, AMBP, ANXA2, APOE, ASPN, CD44, COL11A1, COL14A1, COL16A1, COL18A1, COL1A1, COL21A1, COL3A1, COL4A1, COL4A2, COL7A1, COMP, DCN, DEFA1, FBLN2, FBN1, FMOD, FN1, ILF3, LAMA3, LAMA5, LAMB2, LAMC1, LUM, MCAM, MFAP5, MXRA5, NID1, OMD, PEPD, PIMREG, POSTN, PRDX1, PRDX6, S100A6, THBS2, XPNPEP1
